Gene lists read by software from the paper's tables and supplementary files (Rummagene). Names were converted to human gene symbols, whatever the organism studied; row order is not kept.

Genes (6): TP53, FGFR3, PTEN, EGFR, FGFR2, KRAS
Column: crc-24-0201_supplementary_table_1_suppst1.xlsx-Molecular_characteristics-Gene

Genes (101): TGFB1, GRN, GZMA, MDK, SEMA3C, POSTN, CCL8, NMU, TUB, PPIA, CGA, CD40LG, ULBP1, CX3CL1, MIF, NMB, WNT10A, SEMA3A, PDGFB, BDNF, TNFSF12, PRSS3, AMH, SEMA3B, KLK6, CCL13, CCL24, PTHLH, ADM, IL7, IGF2, IFNA14, GAS6, RARRES2, HBEGF, IL38, LIF, GH1, EREG, CXCL16, SLURP2, OXT, NPPB, FLT3LG, EDN1, BTLA, TGFA, IL10, IFNA4, IGF1, CXCL3, BMP5, CXCL12, AREG, NPFF, SLITRK6, PDGFA, BMP2, PTPRS, POMC, CCL5, TNFSF13, SLIT2, IL6, CSF1, CXCL13, ANGPTL4, CXCL1, TNFSF8, NPW, GDF1, AGT, VEGFB, TGFB2, PROS1, SPP1, C3, INHBB, CLCF1, WNT11, CXCL9, WNT10B, BMP8B, WNT3, VEGFA, CCL20, CCL18, CALCA, CCL2, CCL28, TNFSF11, TNFSF10, WNT8A, IGFBP3, CCL3, WNT4, BMP4, ANXA1, PLAU, IL24, PDGFC
Column: crc-24-0201_supplementary_table_5_suppst5.xlsx-Cytokine_Genes-Gene

Genes (67): IGF2, TGFB1, WNT4, SEMA3A, PTPRS, ULBP1, PDGFC, TGFB2, CCL28, TUB, IGFBP3, INHBB, MIF, VEGFA, CCL13, IL7, GAS6, CXCL16, POMC, PROS1, WNT10A, WNT3, HBEGF, MDK, WNT11, EDN1, IL10, CCL2, ADM, BTLA, PDGFB, CSF1, VEGFB, IFNA4, GZMA, CCL3, TNFSF12, ANXA1, AREG, ANGPTL4, LIF, KLK6, C3, PDGFA, RARRES2, CXCL9, SLITRK6, CALCA, SPP1, CXCL13, BMP5, CCL24, TNFSF13, TGFA, CCL5, CXCL12, WNT8A, PPIA, IFNA14, IGF1, WNT10B, SEMA3B, TNFSF10, SEMA3C, CCL14, PRSS3, CCL8
Column: crc-24-0201_supplementary_table_6_suppst6.xlsx-All_Pathways-ligand

Genes (56): CSF1, ADM, TNFSF10, PRSS3, MIF, VEGFA, BTLA, AREG, CCL5, SEMA3A, CCL14, INHBB, CCL28, IFNA14, IL7, MDK, RARRES2, CXCL13, CXCL12, ULBP1, PDGFC, CCL8, IGF2, LIF, CALCA, SPP1, SLITRK6, GZMA, IL10, ANXA1, SEMA3C, IGFBP3, CCL3, WNT11, TUB, PROS1, CXCL16, CCL24, TGFB1, IFNA4, C3, CXCL9, TGFB2, CCL2, KLK6, VEGFB, TNFSF12, HBEGF, PDGFB, POMC, GAS6, EDN1, IGF1, PDGFA, TNFSF13, ANGPTL4
Column: crc-24-0201_supplementary_table_6_suppst6.xlsx-All_I-TI_TI-I_Pathways-ligand

Genes (49): CMKLR1, PDGFRA, CXCR3, CALCR, CXCR6, FZD8, TNFRSF12A, CCR2, CDH11, EDNRA, ACKR3, TNFRSF13B, SDC3, IGF2R, ACVR2B, TNFRSF14, CXCR4, FPR1, CD44, SDC4, ACKR2, CSF1R, FLT1, CCR1, PLXND1, TNFRSF17, CXCR5, PDGFRB, F2R, TYRO3, TMEM219, FZD1, EGFR, IGF1R, PARD3, EDNRB, SDC2, KDR, F2RL1, C3AR1, MERTK, PTPRS, AXL, LRP1, CCR10, FZD7, OPRL1, TNFRSF10A, CCR4
Column: crc-24-0201_supplementary_table_6_suppst6.xlsx-All_I-TI_TI-I_Pathways-receptor

Genes (46): ULBP1, IL7, CXCL12, CCL24, TGFB2, WNT11, SEMA3A, IFNA4, VEGFB, RARRES2, CXCL16, ANXA1, CALCA, IFNA14, PRSS3, TUB, GAS6, SEMA3C, KLK6, CCL2, ANGPTL4, CCL13, IGF1, VEGFA, CCL5, PROS1, CSF1, BTLA, CCL3, PDGFA, GZMA, C3, TGFB1, CCL14, TNFSF10, IL10, CXCL13, ADM, SPP1, TNFSF13, CCL8, PDGFB, IGF2, EDN1, CXCL9, PTPRS
Column: crc-24-0201_supplementary_table_6_suppst6.xlsx-All_I-I_Pathways-ligand

Genes (37): TNFRSF14, IGF2R, KDR, PDGFRB, ACKR3, AXL, CXCR5, SDC2, TNFRSF10A, CXCR3, CMKLR1, CD44, C3AR1, TNFRSF13B, PDGFRA, CDH11, SDC3, EDNRB, FZD7, CCR4, CCR2, FLT1, TYRO3, NTRK3, IGF1R, TNFRSF17, F2R, CXCR4, CALCR, CCR1, CXCR6, EDNRA, F2RL1, FPR1, MERTK, CSF1R, ACKR2
Column: crc-24-0201_supplementary_table_6_suppst6.xlsx-All_I-I_Pathways-receptor

Genes (46): BTLA, TNFSF12, HBEGF, WNT11, ADM, ANGPTL4, CXCL9, PROS1, AREG, TUB, IGF2, IFNA4, CALCA, ULBP1, TGFB1, CCL3, SEMA3C, GAS6, CCL14, C3, CCL8, ANXA1, IL7, PDGFC, MDK, VEGFB, POMC, SEMA3A, EDN1, CCL28, CXCL12, SPP1, CXCL16, CXCL13, IL10, MIF, LIF, TNFSF10, GZMA, TNFSF13, CSF1, SLITRK6, PRSS3, VEGFA, TGFB2, CCL5
Column: crc-24-0201_supplementary_table_6_suppst6.xlsx-Filtered_TI-I_Pathways-ligand

Genes (40): TNFRSF14, OPRL1, FLT1, FZD1, CSF1R, CXCR6, F2RL1, ACKR2, TYRO3, CXCR3, CCR10, TNFRSF13B, C3AR1, TNFRSF12A, KDR, CALCR, LRP1, F2R, SDC4, PARD3, SDC3, TNFRSF17, MERTK, TNFRSF10A, FZD7, PDGFRA, ACKR3, ACVR2B, FPR1, EDNRB, IGF2R, PTPRS, EGFR, CDH11, CD44, EDNRA, SDC2, CXCR4, CCR1, CCR2
Column: crc-24-0201_supplementary_table_6_suppst6.xlsx-Filtered_TI-I_Pathways-receptor

Paper: PMC11539001
